Gene lists read by software from the paper's tables and supplementary files (Rummagene). Names were converted to human gene symbols, whatever the organism studied; row order is not kept.

Genes (12): ASB1, ASB18, ASB4, ASB7, COPS8, DCAF10, FBXO10, FBXO21, FBXW8, PSMC6, UBE2F, WSB2
Column: 12864_2021_Article_7375.nxml--Gene
Caption: pathway (Reactome ID: CFA-8951664) was spotted by STRING with a false discovery rate of 0.0**3**  Enriched candidate genes in the neddylation-pathwayASB7PSMC6FBXO10DCAF10ASB4ASB18COPS8UBE2FASB1FBXW8FBXO21WSB2

Paper: PMC7818755
